Paper: PMC13732980
Gene lists read by software from the paper's tables and supplementary files (Rummagene). Names were converted to human gene symbols, whatever the organism studied; row order is not kept.

Column: 12882_2026_5266_MOESM1_ESM.docx-0-Gene
Genes (83): HMGB1, CEACAM1, IDO2, LAIR1, CD200R1, VSIR, TGFB1, SIGLEC10, CD40LG, SIRPA, TNFSF4, CD47, IL10RB, CD244, LGALS9, ADORA2A, HAVCR2, TNFRSF14, CD33, TIGIT, SIGLEC6, TNFSF9, TNFRSF25, ICOS, ICOSLG, VTCN1, TGFBR1, CD276, CD160, BTLA, MAG, CD44, CD28, CD2, SIGLEC12, NECTIN2, CTLA4, HHLA2, CEACAM5, SLAMF1, KDR, CD274, PDCD1LG2, CD48, PDCD1, LAG3, SIGLEC15, CD40, CD27, NRP1, NCR3LG1, PVR, SIGLEC8, FGL1, SIGLEC9, LGALS3, CD86, TNFSF18, TMIGD2, IDO1, TNFRSF9, CD22, NCR3, TNFRSF18, TNFSF12, TNFSF14, CD80, STING1, TNFRSF12A, BTNL2, CD24, TNFRSF4, CD70, KIR3DL1, SIGLEC5, SIGLEC7, IL10, CSF1R, HAVCR1, CD96, SIGLEC11, IL2RB, CD200
